Source: Rummagene, which extracts columns of genes from supplementary tables. Genes are given as human symbols even where the study used another organism, and not in the table's order.

Genes (7): ATP5PF F2 F3 F5 F7 F8 F9
Column: AJP-11-168.nxml--Unnamed_0
Caption: The results of physicochemical analysis of different studied formulations, are presented in **Table 2**  Results of determination of the active ingredient content, disintegration time, and compressibility index in different formulations. Values are expressed as mean±SD (n=3)F1F2F3F4F5F6F7F8F9

Paper: PMC8051312
